Paper: PMC5893715
Gene lists read by software from the paper's tables and supplementary files (Rummagene). Names were converted to human gene symbols, whatever the organism studied; row order is not kept.

Column: fphys-09-00320.nxml--GeneSymbol; fphys-09-00320.nxml--Ensembl_ID
Caption: their activation and acts as a major determinant of venous remodeling (Feldner et al., 20**1**)  Assessment of changes in the transcriptome of GA-treated HUVECs exposed to biomechanical stretchENSG00000169155ENSG00000040199ENSG00000128872ENSG00000033011ENSG00000178996ENSG00000174080ENSG00000152348ENSG00000215906ENSG00000214642ENSG00000221102ENSG00000166578ENSG00000070423ENSG00000248472
Genes (11): ZBTB43 LACTBL1 CTSF SNX18 ALG1 PHLPP2 DEFB113 RNF126 TMOD2 ATG10 DRC10
